Paper: PMC10105475 (part 1 of 3)
Source: Rummagene, which extracts columns of genes from supplementary tables. Genes are given as human symbols even where the study used another organism, and not in the table's order.

Column: 13148_2023_1477_MOESM2_ESM.xlsx-i-BET858_4h-Gene_Symbol
Caption: half of the transcripts significantly altered (41.3%) were shared between i-BET151 and i-BET858 (Fig. **2**)  Additional file 2: Supplementary Table S3. Excel file including lists of significantly up/down-regulated genes following BETi treatment and subsequent RNA-Sequencing
Genes (1995): AACS, AAMDC, AAR2, AASS, ABCA5, ABCA7, ABCB1, ABCB9, ABCC2, ABCD2, ABCG1, ABHD13, ABHD17B, ABHD3, ABHD6, ABITRAM, ABT1, ABTB2, ABTB3, ACAD8, ACADSB, ACBD7, ACER2, ACP4, ACP7, ACSBG1, ACSL1, ACTBL2, ACTL10, ACTN2, ACVR1C, ACVR2B, ADAMTS5, ADAMTS7, ADAMTSL4, ADARB1, ADAT2, ADAT3, ADCK5, ADGRF1, ADGRF4, ADGRG5, ADM, ADM2, ADNP, ADO, ADORA1, ADORA2B, ADRA1B, ADRA2A, ADRA2B, ADRB1, ADRB2, AEBP2, AFMID, AGFG2, AGTR1, AHNAK2, AHR, AK1, AKAP10, AKAP6, AKAP8, AKR1C2, ALAS1, ALDH1B1, ALDH4A1, ALG10B, ALG11, ALKBH1, ALKBH3, ALKBH4, ALKBH8, ALPG, AMH, AMIGO2, ANGPTL4, ANGPTL6, ANKLE2, ANKRD1, ANKRD13A, ANKRD22, ANKRD40, ANKRD65, AOC3, AP3B2, AP5B1, APH1B, APLF, APLN, APOL6, APOLD1, AQP3, ARC, AREG, ARG2, ARHGAP19, ARHGAP20, ARHGAP24, ARHGAP8, ARHGEF37, ARHGEF39, ARID1A, ARID2, ARID5A, ARL11, ARL6IP1, ARL8A, ARMC7, ARMCX5, ARMCX6, ARMH4, ARNT, ARRDC4, ARSJ, ARTN, ASB1, ASB16, ASB8, ASF1B, ASNS, ATCAY, ATF1, ATF2, ATF3, ATF7IP2, ATOSA, ATP10D, ATP1A3, ATP1B1, ATP1B2, ATP1B3, ATXN1L, ATXN7L3B, AVPI1, AVPR1B, AZIN2, B3GALNT1, B3GALT2, B3GALT6, B3GNT2, B3GNT4, B3GNT5, B3GNT7, B4GAT1, BAG3, BAIAP2, BAIAP3, BAMBI, BANP, BASP1, BBS10, BCL2L1, BCL2L11, BCL3, BCL6, BCL7A, BCL9, BCORL1, BEND3, BEX5, BFAR, BHLHE40, BHLHE41, BICRA, BICRAL, BIK, BLACAT1, BLOC1S5, BLTP3A, BLZF1, BMI1, BMP3, BMP6, BMP8A, BMP8B, BMPER, BNIP1, BOC, BOD1, BOLA1, BRD10, BRD2, BRINP1, BRIX1, BRWD1, BTBD19, BTD, BTG1, BUD13, C10orf88, C11orf96, C12orf43, C14orf132, C19orf12, C19orf44, C1D, C1QL1, C1QL4, C1orf115, C1orf216, C1orf226, C2CD4A, C2CD4B, C3orf70, C5orf34, C6orf136, CA2, CA7, CA8, CABP1, CABP7, CACHD1, CACNA1B, CACNA1G, CACNA1I, CACNA2D2, CALB1, CALCRL, CALHM3, CALM1, CAMKV, CAMSAP3, CAPN15, CAPN5, CARD10, CARD6, CASD1, CASKIN2, CASP3, CAVIN1, CBFA2T2, CBLN1, CBR3, CBX4, CBX6, CCDC102A, CCDC112, CCDC12, CCDC126, CCDC142, CCDC152, CCDC17, CCDC184, CCDC185, CCDC200, CCDC51, CCDC59, CCDC6, CCDC66, CCDC68, CCDC69, CCDC71, CCDC80, CCDC85B, CCDC86, CCDC9B, CCM2L, CCN1, CCN2, CCNE1, CCNE2, CCNJL, CCNQ, CCNYL1, CCR1, CCR3, CCR4, CCSAP, CD200, CD200R1, CD247, CD27, CDC14A, CDC23, CDC42EP4, CDC42SE1, CDC7, CDCA2, CDCA7, CDK20, CDK5R2, CDK6, CDKL5, CDKN1A, CDKN1C, CDKN2B, CDKN2D, CDPF1, CDR2, CEBPA, CEL, CEMIP2, CEP20, CEP295NL, CEP72, CEP85L, CEP97, CFAP157, CFAP184, CFAP97, CFLAR, CHAC1, CHCHD4, CHCHD7, CHD9, CHGA, CHIC1, CHORDC1, CHRM4, CHRNA5, CHST1, CHST10, CHST2, CHST3, CHST4, CHST7, CHST8, CHSY3, CIB4, CILP2, CIMIP2A, CIPC, CIRSR, CITED2, CITED4, CKB, CLCF1, CLCN2, CLCNKA, CLIC2, CLIC5, CLIP2, CLIP4, CLOCK, CLVS2, CMTM3, CNKSR3, CNNM4, CNOT2, CNOT9, CNTFR, COA6, COA7, COG3, COIL, COL25A1, COQ10A, CORO6, COTL1, COX10, CPEB4, CPLANE2, CPNE8, CPSF7, CRACR2B, CRB2, CREB3L1, CREBBP, CREBZF, CRISPLD2, CRTAC1, CRYBG3, CRYGS, CRYM, CSKMT, CSRNP2, CSRNP3, CSRP2, CSTF1, CSTF2T, CTDSP1, CTH, CTR9, CTTNBP2, CTTNBP2NL, CTU1, CUL5, CWC22, CWC25, CXCL1, CXCL14, CXCL2, CXCL3, CXCL8, CXCR4, CXXC5, CYP1A1, CYP1B1, CYP24A1, CYP2U1, CYP46A1, DACH1, DACT2, DACT3, DAGLA, DAPP1, DCAF1, DCAF15, DCAF16, DCLRE1A, DCP1B, DCTN4, DCXR, DDIT4, DDIT4L, DDN, DDX59, DDX6, DEDD, DEGS2, DENND1B, DENND2C, DENND6A, DEPDC1, DEPDC7, DFFB, DGAT1, DGKG, DHDH, DHODH, DHRS2, DHX32, DHX35, DHX57, DICER1, DIDO1, DIPK2A, DIRAS2, DISP3, DLC1, DLG1, DLG3, DLL1, DLL4, DLX1, DLX2, DLX3, DLX5, DNAI3, DNAJB4, DNAJC1, DNAJC14, DNAJC2, DNAJC3, DNAJC6, DNASE1L2, DNMT3B, DOK4, DOK7, DOP1B, DPF3, DPYSL3, DPYSL4, DRAXIN, DRP2, DTWD1, DTX3L, DTX4, DUS2, DUSP1, DUSP10, DUSP2, DUSP3, DUSP4, DUSP5, DUSP7, DUSP8, DYNC1I1, DYNLL1, DYNLL2, DYRK2, DYRK3, E2F2, E2F5, E2F8, EDA, EDC3, EDN1, EDN2, EEIG1, EEPD1, EFNA3, EFNA4, EFNB1, EFR3B, EGR1, EHD1, EHF, EIF4A1, EIF4A3, EIF5A2, ELAPOR1, ELAVL2, ELF2, ELFN1, ELK3, ELK4, ELL2, ELMOD3, ELOVL3, ELOVL4, ELOVL7, EMSY, ENPP1, ENPP2, EOMES, EP300, EPAS1, EPB41L5, EPC2, EPGN, EPHA5, EPHA7, EPHB3, EPHX1, EPHX4, EPN3, EPOR, EPPK1, EPS8, ERFE, ERI2, ERN1, ERO1B, ERRFI1, ESRP2, ESRRB, ESX1, ESYT3, ETS2, ETV5, EVA1B, EXD2, EXOG, EXOSC3, FA2H, FAAP24, FABP3, FABP5, FAF2, FAM107B, FAM110B, FAM111B, FAM117A, FAM169A, FAM171B, FAM174B, FAM181A, FAM221A, FAM222A, FAM241A, FAM241B, FAM43A, FAM50B, FAM53C, FANCF, FANCM, FASTKD1, FASTKD2, FAT2, FBLIM1, FBXL7, FBXO33, FBXO8, FCGR1A, FCHO2, FDXR, FEM1C, FERRY3, FGD6, FGF22, FGF9, FGFR1, FGFR3, FHIP2A, FIGN, FILIP1, FILIP1L, FJX1, FKBP5, FLRT3, FLT1, FLVCR1, FNDC1, FNDC4, FNTB, FOS, FOSB, FOXD1, FOXI3, FOXJ2, FOXK2, FOXO6, FRAT1, FRAT2, FREM2, FRMD6, FRMPD3, FRS3, FSAF1, FSCN1, FST, FSTL3, FTCD, FUT4, FYCO1, FZD1, FZD4, FZD5, FZD7, FZD8, FZD9, FZR1, G0S2, G2E3, GAB2, GABPA, GABPB1, GABRD, GABRQ, GAD1, GADD45A, GADD45B, GADD45G, GALNT10, GALNT18, GALR3, GAN, GAR1, GAREM1, GAST, GATA6, GATAD1, GATM, GBX2, GCH1, GCLC, GCNA, GCNT3, GCOM1, GDF11, GDF6, GEM, GEMIN6, GFPT2, GGN, GIN1, GJA3, GJB3, GLCCI1, GLDC, GLRX, GLRX2, GLUL, GMEB1, GMEB2, GMNC, GNRH1, GOLGA6A, GOLGA6D, GOLPH3, GOLT1B, GOT1, GPANK1, GPATCH1, GPBP1, GPD1, GPR146, GPR27, GPR63, GPR87, GPRIN2, GPX8, GREB1L, GRID2IP, GRK3, GRK5, GRM2, GRM4, GSDMB, GSE1, GSKIP, GSTM3, GTF2B, GTF2IRD1, GTF3C4, GTPBP4, GUCY1A1, GUCY2C, GYG1, GZF1, H1-0, H1-10, H1-2, H1-3, H1-4, H1-6, H2AC11, H2AC13, H2AC19, H2AC21, H2AC25, H2AC6, H2AC8, H2AJ, H2AX, H2BC11, H2BC12, H2BC15, H2BC17, H2BC18, H2BC21, H2BC26, H2BC5, H2BC9, H3-3B, H3C1, H3C10, H3C12, H3C13, H3C15, H3C2, H3C8, H4C14, H4C16, H4C4, H4C5, H4C8, H4C9, HAL, HAP1, HAS3, HBA1, HBA2, HBEGF, HCAR1, HCFC2, HCLS1, HCN2, HDAC7, HDAC9, HEATR1, HEATR5A, HEATR6, HEG1, HELZ2, HEMK2, HERPUD1, HES2, HES6, HEXIM1, HFE, HHEX, HIC1, HLA-E, HMGA2, HMGXB4, HMOX1, HOXA10, HOXA11, HOXA2, HOXA3, HOXA6, HOXA7, HOXB4, HOXC4, HOXC6, HPCAL1, HPCAL4, HPX, HRH1, HRH3, HS3ST3B1, HS6ST1, HS6ST3, HSD11B2, HSPA1B, HSPA2, HTRA1, HTRA3, HUNK, HVCN1, HYAL1, HYCC1, ICAM5, ID4, IDI1, IER5, IER5L, IFFO2, IFI6, IFIT3, IFNLR1, IFT70A, IGF2BP3, IGFBPL1, IGHMBP2, IGSF22, IHH, IKZF2, IKZF3, IL10RA, IL12A, IL15RA, IL16, IL17C, IL1R1, IL36RN, IL7R, INA, INAFM2, INAVA, ING1, INHBB, INKA2, INO80D, INSIG1, INSIG2, INSYN1, INTS14, INTU, IPPK, IQANK1, IQCJ-SCHIP1, IQCN, IRAG1, IRAK1BP1, IRAK2, IRF2BP2, IRF2BPL, IRF4, IRF6, IRF7, ISM1, ISM2, ISOC1, ITGB8, ITPKB, ITPR1, IVNS1ABP, IWS1, JADE2, JAG2, JAZF1, JHY, JKAMP, JPT1, JRK, JUNB, JUND, KANSL1, KAT14, KAT5, KBTBD4, KBTBD7, KBTBD8, KCNC1, KCNC3, KCNE1, KCNG1, KCNG3, KCNJ11, KCNJ15, KCNJ16, KCNJ2, KCNK12, KCNK13, KCNK5, KCNN3, KCTD1, KCTD14, KCTD20, KDF1, KDM4D, KDM8, KDR, KDSR, KEAP1, KHDRBS3, KIAA0513, KIAA0753, KICS2, KIF15, KIF19, KIF21A, KIF21B, KIF24, KIRREL1, KISS1R, KITLG, KLF11, KLF13, KLF2, KLF4, KLF9, KLHL14, KLHL15, KLHL21, KLHL23, KLHL25, KLHL28, KLHL32, KLHL38, KLHL7, KLHL9, KMT5B, KNOP1, KRABD3, KRAS, KRR1, KRTCAP3, L3MBTL3, LAG3, LAMP3, LARS2, LASP1NB, LATS1, LCLAT1, LEPROTL1, LETM2, LFNG, LGMN, LGSN, LHX2, LIF, LIG4, LILRB5, LIMA1, LIN28B, LIN9, LIPI, LLGL2, LMCD1, LMO2, LMO3, LMOD1, LNP1, LNX2, LONRF2, LONRF3, LOXL2, LPIN2, LRAT, LRFN1, LRIG3, LRRC10B, LRRC31, LRRTM1, LSM11, LSMEM1, LTB4R, LTV1, LURAP1L, LYN, LYSMD1, LYSMD2, LZTS1, LZTS2, MAB21L3, MACC1, MAFA, MAFB, MAK, MALT1, MAML2, MAN1A1, MAN1C1, MAP1LC3B, MAP1LC3B2, MAP2K3, MAP3K14, MAP3K3, MAP3K5, MAPKBP1, MAPRE2, MARCHF2, MARCKS, MASP2, MAST4, MAT2A, MAU2, MBIP, MBOAT1, MCIDAS, MCPH1, MDFI, MDGA1, MDM2, MED1, MED10, MED22, MED26, MED30, MED6, MED7, MED8, MEIOB, MERTK, METTL1, METTL18, METTL4, METTL6, MEX3A, MEX3B, MFAP3L, MFSD2A, MFSD6L, MGA, MICALL2, MICU3, MIDN, MIEF1, MISO1, MIX23, MKNK2, MKRN3, MKX, MLLT10, MLX, MMACHC, MMD, MMP11, MMP17, MMS22L, MN1, MNMIP1, MOB3B, MORC4, MOSMO, MREG, MRNIP, MRPL44, MRPL50, MRTFB, MSANTD4, MSI1, MSL1, MSX1, MSX2, MT1X, MT2A, MTBP, MTERF4, MTFR2, MTG2, MTHFSD, MTPAP, MTUS1, MTX3, MUL1, MVB12B, MXD1, MXD3, MYBL1, MYEOV, MYLIP, MYNN, MYO1E, MYORG, MYRFL, N4BP2, N4BP2L2, NAA15, NAA25, NAAA, NAB1, NAB2, NAIF1, NALF2, NANOS1, NANS, NAPEPLD, NAT1, NATD1, NAV2, NCBP3, NCKAP5L, NCOA6, NDEL1, NDP, NDRG4, NDST1, NECTIN1, NECTIN4, NEDD9, NEFH, NELFA, NEU1, NEXMIF, NFATC2, NFIC, NFIL3, NFKBIE, NFKBIZ, NFYC, NGF, NGFR, NHERF1, NHLRC1, NHLRC2, NIF3L1, NKAIN1, NKAPD1, NKD1, NKD2, NKX3-1, NLRC4, NLRC5, NLRX1, NME6, NMRK1, NOCT, NOG, NOS1AP, NOTCH1, NOVA2, NPFFR1, NPHP3, NPL, NPPC, NPTX1, NPTX2, NPTXR, NR1I3, NR3C1, NR4A3, NRARP, NRDE2, NRG1, NRG2, NRIP3, NRROS, NRXN1, NSD1, NSRP1, NSUN4, NT5DC3, NTSR2, NUAK1, NUDT10, NUDT11, NUDT12, NUDT4, NUFIP1, NUP153, NUP35, NUP50, NUTM2B, NUTM2D, NXF1, NXPH2, NXPH3, NXT1, NYAP2, OAT, OCEL1, OGFRL1, OMP, ONECUT2, OPN3, OR2B6, ORC2, OSBPL6, OSGIN1, OSR1, OSR2, OTUB2, OTUD4, OTUD6B, OTULIN, OVGP1, OVOL1, OVOL2, OXCT2, OXGR1, P2RY1, P2RY2, P2RY6, P3H1, P4HA3, PADI2, PAFAH1B1, PAFAH1B2, PAFAH2, PAG1, PAIP2B, PAK6, PALM2AKAP2, PALM3, PALMD, PAN3, PANK4, PAQR6, PAQR8, PARP2, PARP8, PAX5, PAX9, PCDH10, PCDH17, PCDH19, PCDH8, PCDH9, PCK1, PCK2, PCLO, PCP4L1, PCSK5, PDCD2L, PDE4B, PDGFC, PDIK1L, PDLIM2, PDLIM3, PDLIM7, PDPK1, PDS5B, PDZRN3, PEG10, PER1, PEX11B, PEX12, PEX14, PFKFB3, PFKFB4, PGAP4, PGBD5, PGF, PHC2, PHF23, PHIP, PHLDA1, PHLDA3, PI15, PIGBOS1, PIGC, PIK3IP1, PIK3R1, PIK3R3, PIM1, PIM2, PIP5K1B, PITHD1, PITX2, PIWIL2, PIWIL4, PKD1, PKIA, PKIB, PLAGL1, PLCD1, PLCL2, PLEKHA2, PLEKHA7, PLEKHG1, PLEKHG3, PLEKHG4B, PLEKHO2, PLGLB1, PLIN4, PLIN5, PLK3, PLK4, PLK5, PLPP1, PLXNA3, PMAIP1, PNMA8A, PNP, PNPLA2, PNRC1, POLH, POLK, POLL, POLR1B, POLR2A, POLR3D, POLR3F, POLR3G, POU3F1, PPAN, PPARGC1B, PPIL1, PPIL4, PPM1K, PPP1R10, PPP1R13B, PPP1R15A, PPP1R3C, PPP2R2D, PPP4R3A, PPRC1, PPWD1, PRAG1, PRDM10, PRDM11, PRDM13, PRDM15, PRIM1, PRKAA2, PRKCG, PRMT6, PRODH, PRP4K, PRPF38B, PRR12, PRR15L, PRR5L, PRUNE1, PSKH2, PSMG2, PTAR1, PTCH2, PTDSS1, PTER, PTGER3, PTGER4, PTHLH, PTK2B, PTP4A1, PTPN21, PTPN3, PTPN9, PTPRR, PUM1, PUM2, PURB, PWWP2B, PYGM, PYM1, QNG1, QRSL1, QTRT2, RAB11FIP1, RAB11FIP2, RAB19, RAB30, RAB36, RAB3A, RAB3B, RAB3D, RAB9B, RAD18, RAD51D, RAET1G, RAI1, RANBP6, RAP2B, RAP2C, RAPGEF3, RASD1, RASIP1, RASL10A, RASL11A, RASL12, RASSF10, RASSF5, RASSF9, RBBP8NL, RBL1, RBM11, RBM22, RBM23, RBM26, RBM39, RBM46, RBM4B, RBM7, RBPJ, RBSN, RCHY1, RCOR2, RCOR3, RDH10, RDH13, RDH14, RELB, RELL1, RELT, RERG, RET, RETSAT, RFPL4A, RFX1, RFX7, RFXAP, RGS16, RGS19, RGS2, RHCE, RHEBL1, RHOB, RHOV, RHPN2, RIBC2, RIMKLA, RIN2, RND1, RNF103, RNF122, RNF128, RNF180, RNF182, RNF183, RNF19B, RNF214, RNF217, RNF223, RNF225, RNF34, RNF44, RNPC3, ROPN1L, RORB, RPL3L, RPP25, RPRD1B, RPRM, RPUSD4, RRBP1, RREB1, RRS1, RSPO1, RSPO2, RTL5, RTL6, RTN4IP1, RTN4R, RUNX2, RUSC2, S100PBP, S1PR2, S1PR3, SACK1D, SACK1E, SALL2, SAMD10, SAMD9L, SAP30, SAP30BP, SART3, SASS6, SAT1, SBNO2, SCAF8, SCN2B, SCNN1G, SCRT1, SDC4, SDCBP, SDHAF2, SDR42E1, SEC23IP, SELPLG, SEMA3G, SEMA4C, SEMA6C, SEMA6D, SEMA7A, SENP1, SENP6, SENP7, SEPHS2, SEPTIN4, SERINC5, SERPINB9, SERPINC1, SERPINE1, SERPINE2, SERPINE3, SERPINI1, SERTAD1, SERTAD2, SERTM1, SESN1, SESN2, SESN3, SETD1A, SETDB1, SFRP2, SGK1, SGPP2, SH2D3C, SH3GL2, SH3TC1, SHISA2, SHLD3, SHPRH, SIAH1, SIAH3, SIDT2, SIM1, SIRT1, SIX2, SKI, SLBP, SLC10A3, SLC16A10, SLC16A14, SLC16A3, SLC16A6, SLC17A7, SLC1A5, SLC25A12, SLC25A19, SLC25A25, SLC25A30, SLC25A33, SLC25A34, SLC25A4, SLC26A6, SLC2A13, SLC2A8, SLC30A1, SLC30A2, SLC30A3, SLC30A4, SLC35B4, SLC35E4, SLC35F1, SLC35F3, SLC35F6, SLC38A3, SLC41A1, SLC43A1, SLC45A4, SLC4A1AP, SLC6A17, SLC6A8, SLC8B1, SLC9A1, SLC9A4, SLCO2A1, SLFN5, SLIT2, SLITRK1, SLITRK5, SMARCAD1, SMC3, SMCR8, SMG8, SMG9, SMIM14, SMIM15, SMIM45, SMOX, SMPD3, SMTN, SMTNL2, SMYD5, SNAI1, SNORC, SNPH, SNRNP35, SNW1, SNX22, SNX25, SOCS1, SORBS1, SOSTDC1, SOWAHD, SOX11, SOX12, SOX13, SOX8, SOX9, SP1, SP2, SP6, SPAG9, SPART, SPIN1, SPIN2B, SPIRE1, SPMAP2L, SPNS2, SPOPL, SPRED3, SPRY1, SPSB1, SPTAN1, SPTBN4, SPTBN5, SPTSSA, SQSTM1, SREK1, SREK1IP1, SRGAP1, SRGAP2B, SRSF12, SRSF4, SSTR2, ST6GALNAC5, STAMBPL1, STARD5, STARD8, STK17A, STK32C, STOM, STOX1, STRIP2, STRN3, STX12, STX18, STX19, STXBP1, SUFU, SUV39H1, SYBU, SYDE1, SYN1, SYN2, SYNM, SYP, TAB1, TACC1, TACO1, TADA1, TAFA4, TAMALIN, TAOK1, TARS3, TBC1D10B, TBC1D10C, TBC1D22B, TBC1D2B, TBK1, TBX2, TBX21, TCAF2, TCEANC2, TCERG1, TCF15, TCHP, TDRD6, TEF, TEFM, TENT5B, TENT5C, TESK2, TET2, TEX14, TFAP4, TFCP2L1, TFEB, TG, TGFB2, TGFBI, TGFBR2, TGFBRAP1, TGIF2, THAP1, THAP6, THBS1, THUMPD1, THUMPD2, THY1, TIAM1, TICAM1, TIGAR, TIGD3, TIMM21, TIMM23B, TIPARP, TIPIN, TLCD3B, TLE4, TLK1, TLL1, TLL2, TLR3, TLR6, TMCC2, TMCC3, TMEFF2, TMEM100, TMEM101, TMEM102, TMEM106A, TMEM109, TMEM115, TMEM121B, TMEM132B, TMEM138, TMEM139, TMEM150A, TMEM151A, TMEM158, TMEM167B, TMEM168, TMEM17, TMEM171, TMEM178A, TMEM186, TMEM191B, TMEM191C, TMEM229B, TMEM250, TMEM263, TMEM267, TMEM268, TMEM39A, TMEM47, TMEM52, TMEM74, TMEM81, TMEM86A, TMUB2, TNFAIP8, TNFRSF10D, TNFRSF11A, TNFRSF1A, TNFRSF1B, TNFRSF8, TNFSF4, TNFSF9, TNIP3, TNK1, TNRC6A, TNS3, TOB1, TOMM40L, TOPBP1, TOR1B, TP53BP1, TPH1, TPRN, TPST1, TPST2, TRAF2, TRAM1L1, TRIB2, TRIB3, TRIL, TRIM16, TRIM24, TRIM32, TRIM36, TRIM9, TRIP10, TRIP11, TRIQK, TRMO, TRMT5, TRMT61A, TRMT61B, TRNP1, TSKU, TSLIG2, TSPAN13, TSPAN5, TSPEAR, TSPYL2, TSSC4, TST, TTC33, TTC5, TTC7A, TTI1, TUBA1A, TUBB2A, TUBB2B, TUBB3, TUBB4B, TUBB6, TUBGCP3, TUFT1, TUSC1, TUT7, TXK, TXNIP, TYW2, TYW3, UBAP1L, UBASH3B, UBE2A, UBE2D1, UBE2S, UBL4A, UBN2, UBR5, UBXN10, UCP1, ULBP1, ULBP2, ULBP3, UNC119, UNC50, UNC5B, URB2, USF3, USP21, USP30, USP31, USP42, USP51, USP54, USPL1, UTP15, UTP18, UTP23, UTP25, UXS1, VAMP1, VAV3, VAX2, VDR, VEZF1, VIPR1, VIRMA, VLDLR, VMA12, VPS33A, VPS37C, VSTM4, VWA5B2, WDR35, WDR36, WDR43, WDR47, WDR48, WDR5B, WDR76, WDR81, WNK4, WNT4, WNT5A, WNT9A, WNT9B, XPO1, XRN1, YARS2, YEATS4, YPEL1, YRDC, ZBED2, ZBTB14, ZBTB2, ZBTB26, ZBTB33, ZBTB38, ZBTB4, ZBTB45, ZBTB47, ZBTB6, ZBTB7B, ZC2HC1C, ZC3H12A, ZC3H4, ZC3HAV1L, ZC3HC1, ZCCHC12, ZCCHC14, ZCCHC24, ZCCHC4, ZDHHC21, ZFAT, ZFHX4, ZFP14, ZFP36, ZFP37, ZFP62, ZFP64, ZFP82, ZFP90, ZFP91, ZFP92, ZFX, ZFYVE26, ZGPAT, ZHX2, ZIC1, ZIC2, ZKSCAN8, ZMAT4, ZMYND8, ZNF10, ZNF112, ZNF124, ZNF133, ZNF143, ZNF146, ZNF148, ZNF16, ZNF165, ZNF2, ZNF202, ZNF212, ZNF22, ZNF229, ZNF232, ZNF233, ZNF234, ZNF235, ZNF239, ZNF24, ZNF248, ZNF260, ZNF268, ZNF280C, ZNF296, ZNF30, ZNF316, ZNF317, ZNF329, ZNF331, ZNF335, ZNF33A, ZNF33B, ZNF343, ZNF345, ZNF346, ZNF354C, ZNF37A, ZNF382, ZNF384, ZNF391, ZNF407, ZNF418, ZNF440, ZNF442, ZNF444, ZNF449, ZNF473, ZNF484, ZNF488, ZNF493, ZNF507, ZNF548, ZNF551, ZNF556, ZNF559, ZNF561, ZNF562, ZNF568, ZNF576, ZNF579, ZNF583, ZNF585B, ZNF586, ZNF587B, ZNF605, ZNF608, ZNF614, ZNF615, ZNF618, ZNF619, ZNF624, ZNF628, ZNF649, ZNF66, ZNF670, ZNF677, ZNF678, ZNF689, ZNF691, ZNF697, ZNF7, ZNF70, ZNF703, ZNF710, ZNF747, ZNF750, ZNF761, ZNF764, ZNF770, ZNF772, ZNF776, ZNF780A, ZNF780B, ZNF787, ZNF792, ZNF799, ZNF8, ZNF804A, ZNF813, ZNF821, ZNF827, ZNF829, ZNF839, ZNF844, ZNF846, ZNF878, ZNF879, ZNF92, ZNHIT2, ZRSR2, ZSCAN20, ZSCAN26, ZSCAN29, ZSWIM5, ZSWIM6, ZXDB, ZZZ3

Column: 13148_2023_1477_MOESM2_ESM.xlsx-i-BET151_4h-Gene_Symbol
Genes (999): AAMDC, ABCA5, ABCB1, ABCD2, ABCG1, ABHD17B, ABHD3, ABHD6, ABTB2, ACADSB, ACBD7, ACER2, ACSL1, ACTBL2, ACTL10, ACVR1C, ACVR2B, ADAMTS1, ADAMTS5, ADAMTSL4, ADARB1, ADCK5, ADGRF1, ADGRF4, ADM2, ADORA1, ADRA1B, ADRB2, AGFG2, AGTR1, AHR, AKAP6, ALDH4A1, ALKBH4, ALKBH8, AMIGO2, AMZ1, ANGPTL4, ANKRD1, ANKRD13A, ANKRD22, AP3B2, APLF, APLN, APOL6, APOLD1, AQP3, ARC, ARG2, ARHGAP24, ARHGEF37, ARID2, ARID5A, ARL10, ARL11, ARRDC4, ARSJ, ARTN, ASB1, ASB16, ASB8, ATCAY, ATF3, ATF7IP2, ATP1A3, ATP1B1, ATP1B2, AVPI1, AVPR1B, AZIN2, B3GALNT1, B3GALT2, B3GNT2, B3GNT4, B3GNT5, B3GNT7, BAG3, BAIAP3, BAMBI, BASP1, BCL2L11, BCORL1, BEND3, BEX5, BHLHE40, BHLHE41, BICDL1, BICRAL, BIK, BLACAT1, BMP3, BMP6, BMP8A, BMPER, BMPR1B, BNIP1, BOC, BOLA1, BRICD5, BRINP1, BSN, BTG1, C10orf88, C15orf62, C19orf44, C1QL1, C1orf116, C1orf226, C2CD4A, C2orf66, C3orf70, CA2, CA8, CACNA1B, CACNA1G, CACNA2D2, CALHM2, CALM1, CAMSAP3, CAPN5, CARD10, CARD6, CASD1, CASKIN2, CASP3, CBLN1, CBX4, CCDC102A, CCDC112, CCDC126, CCDC150, CCDC17, CCDC6, CCDC78, CCDC9B, CCM2L, CCN1, CCNE2, CCNYL1, CCR4, CCSAP, CD200, CDK5R2, CDKL5, CDKN1A, CDKN2B, CDKN2D, CEACAM19, CEBPA, CEMIP, CEP85L, CFAP184, CFAP97, CFLAR, CHCHD4, CHCHD7, CHGA, CHIC1, CHRM4, CHST1, CHST2, CHST3, CHST4, CHST7, CHST8, CITED4, CLCF1, CLDN1, CLIC5, CLOCK, CMTM3, CNNM4, CNTFR, COQ10A, CPEB4, CPNE8, CRB2, CREB3L1, CRISPLD2, CRYGS, CSF1, CSRNP2, CSRNP3, CSRP2, CTDSP1, CTH, CTTNBP2, CXCL1, CXCL8, CXCR4, CYP1A1, CYP1B1, CYP24A1, DACT2, DACT3, DAGLA, DAPP1, DCLRE1A, DCTN4, DCXR, DDIT4L, DEGS2, DENND1B, DENND2C, DENND2D, DEPDC7, DFFB, DGAT1, DGKG, DHDH, DHRS2, DHRS3, DIPK2A, DIRAS2, DISP3, DKK2, DLC1, DLG3, DLL4, DLX2, DNAJC14, DNAJC22, DNAJC6, DNASE1L2, DNMT3B, DOK4, DOK7, DOP1B, DPF3, DPYSL4, DRAXIN, DRP2, DSC2, DTX3L, DTX4, DUSP3, DYRK3, E2F2, E2F5, EDN1, EDN2, EEPD1, EFCAB8, EFNA3, EFNA4, EFNB1, EFR3B, EHD1, EHF, EIF4A3, EIF5A2, ELAPOR1, ELFN1, ELK3, ELL2, ELOVL3, ELOVL4, ELOVL7, ENPP1, ENPP2, EPAS1, EPHA7, EPHB3, EPHX1, EPHX4, EPN3, EPPK1, ERN1, ERO1B, ERRFI1, ESYT3, ETV5, EVA1A, FA2H, FAAP24, FAM107B, FAM110B, FAM117A, FAM169A, FAM174B, FAM181A, FAM222A, FAM241A, FAM43A, FAM50B, FAM53C, FAS, FASTKD1, FAT2, FBXL7, FBXO33, FERRY3, FGD6, FGFBP1, FGFR1, FGFR3, FIGN, FILIP1, FJX1, FKBP5, FMN1, FOS, FOSB, FOXD1, FRAT1, FRMD4B, FRMD6, FSAF1, FSCN1, FST, FZD5, FZD9, G2E3, GAB2, GABRD, GABRE, GABRQ, GAD1, GADD45B, GALNT18, GAREM1, GASK1B, GATA6, GATM, GCH1, GCNT3, GDF6, GFPT2, GGN, GIN1, GJA3, GJB3, GLCCI1, GLIS3, GMEB1, GNRH1, GPD1, GPR27, GPR63, GPR87, GPRC5A, GPRIN2, GRHL3, GRK5, GRM1, GRM2, GSDMB, GTF2B, GTF2IRD1, GUCA1B, GUCY1A1, GYG1, GZF1, H1-10, H1-3, H1-6, H2AC11, H2AC13, H2AC25, H2AC8, H2BC15, H2BC18, H2BC21, H2BC26, H2BC5, H2BC9, H3C10, H3C12, H3C2, H4C16, H4C4, H4C5, HAP1, HAS3, HBEGF, HCAR1, HCLS1, HDAC7, HDAC9, HECW2, HEG1, HELZ2, HERC5, HES2, HES6, HEXIM1, HFE, HHIPL1, HLA-E, HMCN2, HMOX1, HOXA10, HOXA3, HOXA4, HOXB13, HOXB4, HOXC4, HOXC6, HPCAL1, HPCAL4, HPX, HRH1, HS3ST3B1, HSF2BP, HSPA2, HUNK, HYCC1, HYKK, ICAM5, IER5, IFFO2, IFIT2, IFIT3, IFNE, IFNLR1, IGFBPL1, IKZF2, IL10RA, IL12A, IL1R1, IL20RA, IL7R, INA, INAVA, ING1, INHBB, INKA2, INSYN1, INTS14, INTU, IQCN, IRAG1, IRAK1BP1, IRF7, IRX5, ISM2, ITPKB, ITPR1, IVNS1ABP, JADE2, JAZF1, JPH2, JUND, KANK4, KBTBD7, KBTBD8, KCNC1, KCNC3, KCNG1, KCNJ14, KCNJ15, KCNJ16, KCNJ2, KCNS1, KDR, KHDRBS3, KIAA0513, KIF21B, KITLG, KLF2, KLF4, KLF9, KLHDC8A, KLHL14, KLHL15, KLHL23, KLHL3, KLHL9, KRT16, KRT80, KRTCAP3, L3MBTL3, LAG3, LAMA2, LAMP3, LASP1NB, LFNG, LGMN, LGSN, LHX2, LIF, LIMA1, LIN28B, LMCD1, LMO2, LMO3, LMX1A, LRAT, LRFN1, LRIG3, LRRC10B, LRRK1, LRRTM1, LSMEM1, LTB4R, LURAP1L, LYSMD1, LYSMD2, LZTS1, LZTS2, MAB21L3, MACC1, MAFA, MAK, MALT1, MAMDC2, MAMDC4, MAML2, MAN1C1, MAP1LC3B, MAP2K3, MAP3K14, MAP3K3, MAPRE2, MASP2, MAST4, MCPH1, MEOX1, MERTK, METTL18, METTL4, MEX3A, MEX3B, MFSD2A, MFSD6L, MICALL2, MKNK2, MKX, MLLT10, MMACHC, MMP17, MMS22L, MN1, MNMIP1, MOB3B, MPPED2, MRM1, MSL1, MSX1, MT1X, MT2A, MTHFSD, MTPAP, MTRF1, MXD1, MXD3, MYBL1, MYCN, MYEOV, MYH7B, MYO15B, MYORG, N4BP2, N4BP2L2, NAB1, NALF2, NANOS1, NATD1, NAV2, NCOA6, NDEL1, NDP, NDST1, NECTIN1, NECTIN4, NEFH, NEXMIF, NFE2, NFIC, NFIL3, NFKBIE, NFKBIZ, NGF, NGFR, NHERF1, NHLRC2, NKD1, NKX3-1, NLRX1, NOCT, NOG, NOS1AP, NOTCH1, NPIPA1, NPPC, NPR3, NPTX1, NPTX2, NPTXR, NR4A2, NR4A3, NRARP, NRDE2, NRG1, NRIP3, NRP1, NT5DC3, NUAK1, NUDT10, NUDT11, NUDT4, NUP153, NXF1, NXPH2, NXPH3, OAT, OPN3, OR2B6, OSBPL6, OTUD4, OVGP1, OVOL2, OXGR1, P2RY1, P2RY2, PABPC4L, PADI2, PAG1, PAIP2B, PALM3, PALMD, PAQR6, PARP8, PCDH10, PCDH17, PCDH19, PCDH8, PCK1, PCLO, PCP4L1, PDE4B, PDE6D, PDGFC, PDZRN3, PEG10, PER1, PGAP4, PGBD5, PGF, PHF23, PHLDA1, PHLDA3, PI15, PIGC, PIK3IP1, PIM2, PKD1, PKIA, PKIB, PLAGL1, PLCG2, PLCL2, PLEKHA2, PLEKHG1, PLEKHG4B, PLEKHO2, PLIN5, PLPP1, PNRC1, POLH, POLK, POLR2A, POMK, POU3F1, PPP1R13B, PRDM10, PRDM15, PRKCG, PRR15L, PRR5L, PTGER4, PTHLH, PTK2B, PTPRR, PWWP2B, PYGM, QRFP, QRSL1, QTRT2, RAB11FIP1, RAB11FIP2, RAB36, RAB3B, RAB3D, RAI1, RAPGEF3, RASD1, RASL10A, RASL11A, RASL12, RASSF5, RASSF9, RBBP8NL, RCHY1, RCOR2, RDH10, RELL1, RELT, RERG, RET, RFXAP, RGCC, RGS2, RHOB, RIMKLA, RIN2, RND1, RNF103, RNF152, RNF180, RNF182, RNF19B, RNF214, RNF223, ROPN1L, RORB, RPL3L, RREB1, RTL5, RTL6, RTN4R, RUNDC3B, RUNX2, RUSC2, S1PR3, SALL2, SAMD10, SAMD9L, SAP30, SASS6, SCN2B, SCRT1, SDCBP, SEMA3A, SEMA4C, SEMA6C, SEMA6D, SEMA7A, SENP1, SERPINB9, SERPINC1, SERPINE2, SERPINI1, SERTAD1, SESN2, SESN3, SETDB1, SGK1, SH2D3C, SH3GL2, SH3TC1, SHISA2, SHPRH, SIAH3, SIRT1, SIRT4, SIX2, SKI, SLC11A2, SLC16A14, SLC17A7, SLC25A12, SLC25A19, SLC25A30, SLC25A34, SLC26A6, SLC28A3, SLC2A12, SLC2A13, SLC2A8, SLC30A3, SLC30A4, SLC35F1, SLC35F3, SLC38A3, SLC45A4, SLC8B1, SLC9A1, SLC9A4, SLCO2A1, SLITRK5, SMAGP, SMARCAD1, SMOX, SMPD3, SMTN, SNAI1, SOCS1, SORBS1, SOSTDC1, SOWAHD, SOX13, SOX5, SOX8, SP6, SPART, SPDEF, SPIRE1, SPNS2, SPOPL, SPRED3, SPRY1, SPTAN1, SPTBN5, SREK1IP1, SRGAP2B, SSTR2, ST6GALNAC5, STAMBPL1, STARD5, STK17A, STK32C, STOM, STOX1, STRIP2, STX12, STX19, STXBP1, SUFU, SUV39H1, SYDE1, SYN1, SYN2, SYNM, SYP, SYT16, TACC1, TACO1, TACR1, TAFA4, TAMALIN, TARS3, TBL1XR1, TBX19, TBX2, TBX21, TCAF2, TCEANC2, TCIM, TDRD5, TENT5C, TESK2, TET1, TEX14, TFAP4, TFCP2L1, TG, TGFB2, TGFBI, TGFBR2, TGIF2, TIGAR, TIGD3, TIMM23B, TIPARP, TLE4, TLL2, TLR3, TLR6, TM9SF1, TMEM100, TMEM121B, TMEM139, TMEM150A, TMEM151A, TMEM154, TMEM158, TMEM168, TMEM17, TMEM178A, TMEM191B, TMEM191C, TMEM39A, TMEM47, TMEM52, TMEM74, TMEM81, TMEM86A, TNFAIP8, TNFRSF10A, TNFRSF10D, TNFRSF11A, TNFRSF1A, TNFRSF1B, TNFSF9, TNS3, TNS4, TOMM40L, TPH1, TPRN, TPST1, TPST2, TRIB2, TRIB3, TRIL, TRIM16, TRIM24, TRIM32, TRIM36, TRIM9, TRMT61B, TRNP1, TSKU, TSPAN5, TSPYL2, TST, TTL, TUBB2A, TUFT1, TXNIP, UBAP1L, UBE2D1, UBL4A, UGT2B7, ULBP1, ULBP2, ULBP3, UNC119, UNC5B, USP31, USP51, UXS1, VAMP1, VAV3, VDR, VIPR1, VSTM4, VWA5B2, WDR47, WDR76, WDR97, WNT4, WNT5A, WNT9A, XKR7, XRN1, YPEL1, ZBED2, ZBTB26, ZBTB38, ZBTB4, ZBTB47, ZBTB7B, ZC2HC1C, ZC3H4, ZC3HAV1L, ZCCHC12, ZCCHC14, ZCCHC24, ZDHHC11B, ZFHX4, ZFP36L1, ZFP37, ZFP64, ZFP69B, ZFP92, ZHX2, ZIC1, ZKSCAN8, ZMYND8, ZNF10, ZNF112, ZNF133, ZNF16, ZNF239, ZNF248, ZNF296, ZNF30, ZNF331, ZNF343, ZNF345, ZNF37A, ZNF391, ZNF484, ZNF488, ZNF493, ZNF507, ZNF556, ZNF559, ZNF562, ZNF576, ZNF583, ZNF586, ZNF608, ZNF615, ZNF624, ZNF689, ZNF697, ZNF710, ZNF750, ZNF764, ZNF772, ZNF780B, ZNF792, ZNF799, ZNF804A, ZNF827, ZNF878, ZSCAN20
